Paper: PMC11287949 (part 1 of 3)
Gene lists read by software from the paper's tables and supplementary files (Rummagene). Names were converted to human gene symbols, whatever the organism studied; row order is not kept.

Column: 12915_2024_1959_MOESM1_ESM.xlsx-Table_S9-Table_S9_Known_PE-related_genes_were_collected_from_the_literature
Genes (1159): NR3C1 DHFR PLXNC1 NECTIN4 PROK1 SERPINC1 GLDN ATP8B4 EPHB2 ADORA2B GOT1 RNF128 CYP11A1 STUB1 MALL AFF3 HTRA3 TBXAS1 NR2F1 IL18 ARHGEF16 CYP11B2 IL1A CDA BCAR3 PSG1 DCP2 ERO1A MAN1C1 B2M HP RADX GSTP1 CCSAP KISS1 CTSC TMEM38B IGSF3 CSF1 NPNT BACH1 SLC16A3 USP33 PF4 TMC1 COL21A1 SULF1 ACTA2 CYP2J2 SERPIND1 LGALS1 EBI3 SRPX2 IL5RA NRP2 CD248 TAC3 SFN IL6ST SERPINF1 STS SERPINE1 SELENOP HIGD1B CCDC183 SYT17 EFNB1 LAMA5 TXNRD1 CA10 AGER MBL2 LYVE1 BTNL9 TCL1B PSG9 IL33R ARNT2 SOCS6 ZCCHC2 PSG3 PAM IL2RA ANGPT1 APOD GNG11 MAP7 APOL5 ASTE1 SLCO2A1 GRN KIAA1217 SYDE1 CP GALNT11 LHB SLC35F2 APOH TNFRSF8 TIAM1 EDN1 ARHGAP45 EPS8L1 PLCL2 AOX1 FKBP5 CYBB IL9R KRT15 REN CASP3 TSNARE1 GPIHBP1 LIPE LONRF1 LRP8 CFB IER5 AGTRAP KIR2DL1 LYPD5 HILPDA KRT19 IL3RA VTCN1 ERVW-1 TRIM58 ERAP1 SLITRK4 GM2A TGFB3 BMX NDN THY1 FAM120AOS RASA1 SLC1A1 SLC19A3 RGS10 CALM1 HADHA PLEKHA6 PCDH17 MME BCL2 LCP1 JAG1 INSIG1 TCF21 OLR1 ITPR3 GUCY1A1 COL1A1 LTF BCL6 ADAMTS13 SERPINB9 ENPP2 PLTP GRK4 PRKAR1A NR3C2 TCEAL2 COL5A1 HTRA1 GATM VEGFC TLR4 KIR3DL1 GH2 IGFBP5 GADD45A OLAH CBS TGFB1 CGB8 DRD4 HLA-G LAD1 ADAM12 ENG PTPN3 IFNG COL4A2 FSTL3 IL4R SLC7A4 C1orf21 PTGER2 F8 STC2 DNAJC3 TIMP2 PROC GUCY1B1 S100A8 HK2 CYB5R1 STK24 STAT1 NES AIF1 THBS1 IGFBP1 PSG2 RFK BCAP29 SELP IL4 ASB2 TAGLN CYBA CD247 APOE PLCG1 CBLB SBSPON CRIP2 HBEGF PPARG NCMAP UACA PRRG1 SCARF1 CNOT10 SASH1 CXCL10 RPS6KA5 NOS2 ADCY3 ICAM1 SLAMF1 MORC4 GLIS3 SLC26A2 IQGAP1 EFHD1 TMEM178A PROS1 SERPINB8 BOK SCNN1B SLC1A5 ESR2 CYP26A1 FGFR4 BMP5 PLAU CBR1 FST F2RL3 TYRO3 SCNN1D CGB3 STEAP4 LAMB1 KCNA5 RNF2 CCL13 IL13RA2 FLVCR2 CCND2 ADAP2 CGB1 CXCR1 TNFRSF1A TNFSF10 PAPSS2 HGFAC ABCG2 HAPLN1 C5orf46 ISL1 CYTL1 CD14 LNPEP WNT2 SLC7A7 PTX3 LAMA1 COL4A3 LPL MXI1 APLP2 DDIT4 ADIPOQ SLC6A4 PDLIM4 SRC ENPP1 ZBTB16 NNMT CCK LSS F3 CLIC3 MYH3 GBA1 FKBP2 ERBB4 CDCP1 IL1B NAV3 NUCB2 EPHX1 CATSPER2 STOX1 IL3 B4GALT5 SH3BP5 PHYHIPL FASLG CHD1L AMBP SMARCA1 ACVR2A ZNF175 TAP1 TLR2 TRPV6 SCNN1A ACTG2 HLA-DPA1 RAB15 PROM1 COL1A2 PLIN2 WNT5A FBLN5 CCNT1 HECW1 ADCY7 CSNK2A2 NOX4 GPT2 CGA ANAPC4 AGTR1 GHRL AQP1 APLN SOD2 PIK3CB PDGFD PDGFB EZR VCAN FKBP4 NQO1 ELANE PIK3R1 NPHS1 CCL2 PMAIP1 FAM184A VEGFB F10 EGF ST8SIA4 FGFR3 NEDD4 HLA-DQB1 HLA-DRA CNNM4 SLC9A3 MYO7B PLG KLRD1 IFNGR2 HECW2 POR SOCS3 MAFF PRKCQ LEPR INS CDO1 SPTLC3 CFD PLCG2 TFPI SLC23A2 GREM2 NR1H2 TRIM14 ACVR1B LRIF1 FDX1 ZC2HC1A HBG1 TPP1 PHLDB1 STAT3 PHYHIP IL13 NREP CTBP2 CDKN1B CLDN16 HACL2 LAMA2 PLAT KIF27 NPY PALLD SPAG4 LAMC3 ITGA2B MSRB1 CYP11B1 FANCE TNFRSF1B TPBG RXRA MTHFR GCLM CDKN1C ZNF185 BHLHE40 CCL3 TEK OLFML3 RANBP17 TRIP10 COMT MMP9 KLHL3 MMP13 CGB2 BNC2 FLNB NOSIP NRCAM ZNF83 MAGEA4 SPP1 SLC26A6 SLC2A3 ZBTB20 C3 ANKRD37 MET LYN CST3 MAF TM9SF2 TKT MSC SLC20A1 LY6G6C IGF2 COL6A3 IL6 PON1 HSPA6 HTR2A INHBC NPPA GDPD3 APEX1 TIMP3 MMP7 HGF SPARC SEMA7A CLIC4 MMP3 PPP1R16B TGOLN2 PARP6 HBB GP6 EGLN3 AQP9 KRT6A GNAQ STXBP3 OBSCN SCD PIR HGS TFDP2 LRTM2 FXYD3 LEP NPL CRP PRKDC ACOT7 IL1RAP DUSP1 HSD11B2 MTHFD1L PKNOX2 SEC23A HSPA1A GABRE AR MYO1A CRH PTGIR CXCR6 HLA-C BIN1 HSPA4 YOD1 SLC6A8 RPS6KB1 INSR MTA1 FN1 SWAP70 LGALS13 CLU AMD1 JAK2 CIMAP1B CCL5 ADAM9 TACR2 CALR ZNF114 THBD RASEF HPN TREML2 BMPR2 H2AC6 SCARB1 SAPCD2 RAB25 RARRES2 ACVR1 ADRB2 CFI HIF1A SELE FOS LPA PSG11 CXCL1 POMC EIF4B ERMARD CSF2 CLDN3 SLC27A2 CCN1 DLX5 PDE4D PIK3AP1 OCRL RPS17 FERMT1 FCRLB ANGPTL2 KIF2A LITAF ING1 MS4A4A GSE1 RASSF7 PAMR1 TET3 F7 PIK3R3 ZNF554 STBD1 NEDD9 RASL12 GGCX KDR IGFBP7 CXCL9 COL4A6 AGTR2 HSPB1 MFGE8 TCF19 CLIC5 CST6 PGF ENTPD1 DNM2 DPY19L4 WWP2 CTLA4 VIM PMEL LYPLA1 IL1RN ECE1 ADRB3 OPRK1 KL CYB561 JUP CORO2A ZNF44 PYGM TMEM45A HLF CD40LG VEGFD ARMS2 WWP1 CTRL COL6A1 GDF10 FLNA CORIN KIR3DL2 LIPC AGPAT5 DSP MMRN1 LGALS14 EGLN1 BHLHE41 ERCC2 HSP90AA1 HMOX2 NEB PAPPA TRIM24 SEMA6A ATF3 CYP1A1 RENBP CX3CR1 DDX3X PKM ERRFI1 BTG2 CXCL8 LILRB2 MRTFB PLAUR NLRP2 ADA CTSG RGL1 SLC2A1 HLA-E IGFBP3 PAK3 ITGAM MCF2L ENPEP NAMPT CLDN1 ATP6AP2 PDPN DMWD TRIM29 GCM1 RBBP6 TLCD5 COL4A1 SERPINA5 PTGES3 EGFR ACVRL1 MYOF DDAH1 PLAC1 GFOD2 ST13 CAPN6 FBXO9 ERAP2 CLDN5 FAP QPCT GP1BA PRSS8 PPL AGL COL2A1 ITCH F2RL2 LGALS8 IFNGR1 NR4A2 SLC60A1 TAC1 SOD3 CLC INSL4 XRCC1 ALDOA ANO1 TGFA PREX1 MAPK3 KIR2DL4 ULBP1 AFF2 KIT ZNF117 DPT ELN OSMR PPP1R3B GSTT1 MS4A15 MXRA5 NEDD4L F12 FCER1G HLA-B TNFSF12 F5 MAP1LC3C HSD17B1 CCR5 F13A1 FGB FGA SREBF1 ACE2 CCDC50 IDE MPO FGF4 IL1R1 HMGB3 ANXA5 AKT1 PDIA3 HES1 TGFBR2 NTRK2 SLC16A1 CA4 MFF ITGB3 F11 DTYMK LTA CCR7 SLCO4A1 ASCL2 ACOXL EGFL6 GASK1B SOX7 DLX4 SYNPO2L SLC25A27 PRG2 COASY SH3PXD2A PAPPA2 MMP11 GPNMB HLA-F FOSB KLF4 PTPRD MMP2 IGSF8 FBXL16 COL18A1 LONRF2 FGF7 PKP2 CFH COL4A4 CRHR1 NCF2 TARBP1 CRHR2 PMP22 OSBPL3 TSHR ANXA4 CCDC47 PDGFRA JUNB ABAT GRK3 IL2RG TESK2 CALCA DEFA1 IL2 INSL6 DIO2 NOS1 PPBP ABCA12 FGF2 CBLC CDX1 PREP SLC22A5 ALDH1A1 COL17A1 IGF1 KCNK3 PTGS2 HADHB ABCA8 SLC22A3 KITLG CDH11 SCN9A CMA1 SNX29 P3H2 DERL3 TACR3 ELL2 RIMS3 MGA CCR2 GSTM1 FZD10 PFKP ZFAND5 MMP10 TIMP1 NNAT LMAN1 BMAL1 FAM111A ALOX5 RBP4 IGF1R GPR155 FCGR3A TDO2 GATA3 NEURL1 LYZ FMOD HEXB FZD4 GADD45G ANKRD10 SLCO2B1 MIF CYP1B1 RGS2 CDH1 COL3A1 LIMCH1 SCNN1G VXN CPB2 NFIL3 IL12B INHBA DEFA1B HLA-DQA1 IRS1 GNB3 WLS PJA1 TH KLHL8 CCL8 NRIP1 SLC60A2 ADAM2 GDF15 ZNF555 TGFBR3 HLA-DRB1 CXCR2 ABCA1 SIPA1L1 ATAD3B DDR1 TRIM45 GRPEL2 TGFBR1 ADAMTS6 RAB17 FABP4 VEGFA BMP1 BCL2A1 PDCD4 MMP8 CADM3 CHN1 VPS13B SLC11A1 F9 MBD2 ADGRG6 TUBA4A BAD PNCK CCN2 ADRA1A LTBP1 SIGLEC6 F2R TNR LEPROTL1 NRP1 CYSLTR1 CCDC171 TFAP2A PRCP DYNC2I1 SRI SERPINA3 MYC SNX10 AGT TAPBP GUCA2A FBN1 FAS PLEC INHA TIMP4 CYP19A1 LRRC1 ANTXR1 F13B VCAM1 IL10 PSG8 SLC39A8 NBPF3 EPHX2 GALE CD28 LYPD3 MIA3 IDO1 CCDC102B ARFIP1 GHR ATP2C2 NFKB1 SH3BGRL VSIG4 CHKA C8orf58 ROCK2 RASGRF1 CXCL14 CASP1 MID1 MAPK8 TPI1 DNAH11 PTGS1 YIPF4 LDHA EDNRA ANGPT2 ARID3A KNG1 DOCK4 RRM2 TECR TBXA2R CAPN11 RFLNB ITGA5 CETP MTMR4 KDM3A TP53 TNFRSF11B ARRDC3 LDHB KIR3DL3 MMP17 PLAAT3 MAPK1 CORO6 IER3 CSHL1 SFXN3 DUSP5 MTSS2 IGSF6 STAT5A ESR1 OXTR APOB P4HA1 TMEM139 TAP2 TGFB2 HPCAL1 DTNB FAM234B WFDC1 NOD2 AKR7A2 SLC25A35 GH1 HLA-A UBR1 TACR1 AHSG TSPAN12 SYT16 TMEM168 MMP1 S100A14 ACE APMAP PPARA PSG6 PDXK KIR2DL3 VDR ROBO4 SPINK5 ATP1A1 PPME1 ABCD3 VWF GNA11 ICA1 IL6R SELL HSD3B1 CDK7 CPS1 SLC16A10 TPCN1 BTC MMP15 QKI FOLR2 EDNRB ERGIC1 RCAN1 ALDH4A1 RAMP2 COL4A5 LAIR2 RIOK2 CEBPA KLKB1 EPB42 S100A6 ABCC2 IL10RA MMP16 HTRA4 PROZ SOD1 MMP12 INHBB APOA1 CRHBP CASK HERC2 IL1R2 CEMIP TNFAIP2 WDR59 PRKD3 KLK2 GPX3 ACOX2 HMOX1 DDX17 RDH13 BIN2 ACVR2B ANPEP ARNT ARHGEF4 NDRG1 KRT81 SRPX LIMD1 FGF1 BCORL1 F2 PRRX1 PTPRU SMPDL3A FMNL1 PDLIM2 COL6A2 C4BPB SEMA4C GLRX TREM1 TLR3 QSOX1 HPSE MFAP5 IL5 BMPER GAPDH GSTA3 DPYSL3 NOS3 MMP14 MAS1 SHPRH SLIT2 FBN2 NEK11 MUC1 TNF EFR3B CFHR1 ADGRL3 TMEM141 SLC44A3 EGFL7 SHC1 JAK1 S100B RASSF1 FSHR CAPN10 RELA TMEM176A FCGR2B GNAS BDKRB2 SEMA3G DEFA3 NT5E GREB1 UTS2 ITPRID2 CAMSAP2 S1PR1 FLT1 LRG1 GAP43 SPON1 NIM1K PROCR SH3TC2 ELF3 ZNF614 KYNU MRS2 FAM120A MLPH SLC39A6 NTF4 FLT4 CD4 PCOLCE CDH5 CPAMD8 WFS1 EREG ADM

Column: 12915_2024_1959_MOESM1_ESM.xlsx-Table_S9-Unnamed_10
Genes (406): CLDN16 SWAP70 GFOD2 SIGLEC6 H2AC6 TMEM176A SPON1 MTMR4 SH3BP5 LYVE1 GPNMB SPTLC3 ARHGEF4 SEMA4C SMARCA1 DSP TPI1 ANTXR1 BTG2 SIPA1L1 PJA1 ADAM9 P4HA1 SLCO4A1 SRI LDHA IL1RAP ERGIC1 SH3PXD2A APLP2 ZNF614 CYB5R1 F2R GPIHBP1 NEDD9 GUCA2A SASH1 PALLD AIF1 TLR3 WWP2 BMAL1 MMP15 GREM2 IGSF3 CLC VEGFA FOLR2 KDM3A TESK2 PSG3 ST8SIA4 ARHGEF16 RARRES2 PTPRD ACTA2 BCAR3 TMEM139 GDPD3 NTF4 HEXB SLAMF1 INSL4 HACL2 DDR1 STEAP4 SERPINE1 BTNL9 LHB FSTL3 FGF7 SLC16A3 LTF RDH13 GBA1 KLRD1 MYOF F13A1 CCR7 ANKRD10 SLC7A4 SRPX2 FLVCR2 MAPK8 ACOXL HMGB3 TM9SF2 F2RL2 FABP4 ARNT2 ANXA4 SLC25A35 SELP MID1 LTBP1 CORO2A SH3TC2 SCARB1 QKI LGALS8 KL CGB3 GLIS3 APLN NFKB1 GPR155 PNCK C8orf58 ICAM1 FAM120AOS LIMD1 EFNB1 TMEM45A PIK3CB OBSCN PHYHIP DIO2 FBXO9 PREP FAP FKBP5 PFKP TET3 PPL CASP1 ZFAND5 ZNF117 MAFF DUSP5 SLCO2B1 HPCAL1 GSTA3 LIMCH1 BCORL1 DEFA3 SYT17 DCP2 DTNB TMEM168 DNM2 PDE4D ZNF554 TLCD5 ANKRD37 AGPAT5 SLC26A6 EIF4B ASTE1 PLEKHA6 FLNB JUP HIGD1B FLT1 OPRK1 HK2 KRT19 SLC44A3 CHKA ATP1A1 WFDC1 ABAT STAT5A MYO1A NUCB2 NFIL3 CNNM4 ATF3 TRIP10 INHBA SEC23A DLX4 ANGPTL2 MAF CCND2 PIK3R1 EGLN1 PRRG1 FCER1G SLCO2A1 COASY FANCE CALR C1orf21 KRT15 ABCA1 SLC20A1 SFXN3 BCL6 PREX1 PMEL PTGES3 UBR1 GLDN CETP NTRK2 RPS17 STK24 ABCG2 HTRA4 MTA1 SLC23A2 SBSPON SERPINB9 RFK ELL2 CYTL1 PIK3AP1 PCOLCE AQP1 SLC25A27 BIN2 ENTPD1 PRKD3 PDLIM2 FBN2 OCRL MAP1LC3C CXCL10 SLC2A3 SELL TREM1 ERRFI1 ZBTB20 NT5E CYSLTR1 LRG1 MRS2 MTHFD1L OLFML3 GPX3 GCLM CYP11A1 TIMP1 KLF4 SPAG4 ZCCHC2 SERPINA3 GPT2 HADHA ZNF175 RAB25 PPP1R16B COL17A1 RCAN1 TMEM38B CST6 CYP26A1 FAM120A IGSF8 CALM1 MSC NPNT CSHL1 BMX CA10 EGLN3 LSS AFF3 GATA3 SLC35F2 SYNPO2L RIMS3 PTPN3 RAB15 GALE GLRX SMPDL3A ABCD3 NRCAM CXCL1 RANBP17 CCSAP MME HTRA1 ENG MMP14 IGSF6 EZR SYDE1 CYBB MORC4 ARID3A CFD THY1 SCD STAT3 PSG2 GM2A IL2RG ZC2HC1A MFAP5 PAM YOD1 IL33R EDNRB PLAC1 VEGFC KIT HSD17B1 PROM1 TECR MMP1 KLHL8 LEPROTL1 QPCT MXRA5 ITPR3 FKBP2 NBPF3 PDCD4 CADM3 TPBG TIMP3 MXI1 CA4 SREBF1 PLXNC1 PPARG ENPP1 SPP1 VTCN1 MYO7B KIF2A STC2 CGB1 GRN FMOD DLX5 DYNC2I1 LYN ITGA5 LRRC1 SLC1A1 CTBP2 ZNF114 CLDN1 SLC16A1 EGFR ELF3 HSD11B2 ACE2 TMEM141 COL4A5 CDO1 ICA1 SLC2A1 CATSPER2 VCAM1 DNAH11 TRPV6 TRIM24 HLF ZNF555 S100A6 GALNT11 HILPDA NDRG1 CORO6 ARRDC3 PARP6 ADCY7 ACOT7 PAPPA2 INSIG1 ADAM12 GGCX EPS8L1 LONRF1 SLC6A8 MCF2L CDKN1B TRIM14 NEK11 PTPRU ALDH4A1 CGB8 MBD2 CEBPA CXCL14 CGA PLIN2 SOD1 EBI3 FAM184A TRIM45 KLHL3 DUSP1 ADAP2 GADD45G ARMS2 SFN IL6R GAPDH FBXL16 C4BPB WNT2 LCP1 GOT1 CSNK2A2 KIAA1217 PROCR NIM1K TNFSF12 LEP FCRLB CYP2J2

Column: 12915_2024_1959_MOESM5_ESM.xlsx-Table_S1-Table_S1_TF-target_regulatory_network_predicted_by_HOMER
Genes (18): MEF2A JUNB FOS USF2 TCF3 SPI1 TGIF1 BATF HSF1 TGIF2 FOSL1 RELA ZEB2 HIF1A PBX2 FOSL2 ATF3 FOXM1

Column: 12915_2024_1959_MOESM5_ESM.xlsx-Table_S1-Unnamed_1
Genes (2348): SPPL3 MTG1 BMP6 STRADA FCRLB GPR155 RBFOX2 PBLD DHX29 AIP DUSP28 SND1 SFMBT2 GUCA2A C10orf90 RTF2 RANBP10 TMEM141 SRSF9 MGST3 ARHGAP26 COL28A1 SNRPE ZNF517 IST1 RGN ANTXR1 RUBCN SRI RNF168 SMG8 MZT1 ADNP LRFN4 GLUD1 ADIPOR2 RPS23 GCA MRPS18C C1QTNF3 CHN2 ICMT CLDN6 RASSF8 RMC1 EVI5L PTGFR NOL10 KEL RHOU GPNMB NSL1 ZNF430 NR1D2 FOLR2 FNBP1L NPIPB6 SHMT2 FBXL8 QKI VTCN1 MID1 RPL22L1 DIAPH1 WDFY2 UFSP1 OTUD1 ARAP3 MAP7D3 PLXNB1 LOXL1 MCC HNRNPF SNX22 PLA2G12A ECRG4 SMARCA1 RAB21 C11orf52 ISM2 MFAP2 TUSC2 GRAMD1C PPIP5K2 TPPP CUTA EIF4ENIF1 AATF TPD52L2 CYP11A1 ACP3 MED12L RSPH14 ULK4 QPCT ACTR2 ACSF2 KIAA1549 RASL11B DPYD ZNF787 ADGRG1 RAC1 RAPSN ARMS2 C1orf21 EIF4EBP2 RPL11 TRIM35 CAPN15 FUT8 TCTA SCARF2 TRPV4 ZNRF2 CNOT7 TRIM14 ZNF512B IPO9 INTS6 DNAJC7 ITPRID2 PRX RASA2 CKS1B SCMH1 SLCO2A1 RPL8 ARHGEF10L COX7C VEGFA PRSS22 PHF5A TMEM168 FGD6 NAXD PI3 STX6 SCD UBE2D4 SRSF2 SCUBE2 PTGES ZNF606 CCAR2 DNM2 CD163L1 PACS2 CCPG1 CLEC3B PROM2 ACBD4 STC2 NCOR2 TRMT112 ASIC3 LSMEM2 SCRN3 FPR3 SEC22C MDH1 IL1RAPL2 HDHD5 HMGB2 RPL34 EOLA2 TMEM50A SEC61G P2RX5 UNC5CL SPIN4 NPM1 FNIP2 SLC16A3 DISP1 LSP1 MIEF2 TUBG2 GLA DOT1L TFPI2 NAT10 FLVCR2 FAM47E MSRB1 CYFIP2 KRT7 NIPSNAP2 CYYR1 SLC11A1 DEF8 AMOT FAM241A CDK19 EFHD1 MOSPD1 LAMC1 SYN3 TSLIG3C KEAP1 TM2D3 SYNC CPNE1 MKS1 DACT2 CLN5 TSPAN13 MYO18A TTLL4 DOCK5 AGPAT5 ZBTB1 SUSD6 LRRC42 FBLN7 GCHFR LONRF1 RHBDD3 MAPK8 HBS1L ERICH5 FMOD TCEAL1 CBY1 NOCT FAM3B CHAD ZNF75A ST18 GMNN RNF185 ISLR SERPINB9 HINT3 LTF RAP1A CRACD CXCL12 SF3B3 TOE1 SLC6A17 LMBRD1 CHLSN ZNF135 NSMCE2 ALAS1 ISCU CCNG2 CXCL10 ADPRS GPR87 SLC23A2 MCCC2 SEPTIN10 NCKIPSD SUV39H1 AAK1 LSS MYO1A PPP1CC SMIM5 DPRX ASB16 RPL18A MTMR4 MAOB P4HA1 GTF2I TLNRD1 RAB17 HCST LGALS8 BNIP3L FHIP1A STIM2 ZMYND11 NHEJ1 MAPK8IP2 ACOT2 ADHFE1 PCBP1 MRPS26 DKK1 POMP NDUFA1 GPCPD1 S100A6 IRF2BP2 SRP14 PLEKHF1 EEF1G NLGN3 SSBP4 FRRS1 PHF7 ZNF628 SPON1 STMN3 TPBG PPP1R15A SOX13 DYNC2I1 SLC7A4 SLC31A2 CSHL1 IL2RB SIGLEC6 FOXN3 UQCRQ RCHY1 YEATS2 BRCA1 CETP GFOD2 DNASE2 PLXNC1 FAM219A RBBP8 COX7A2 TRIM56 PCCB UBR1 KCNJ5 HYCC1 GSKIP DEPP1 HBE1 GCNT1 DERA DEFA3 RALB CORO6 ASNSD1 EMC7 APOBR SDF2 FSTL1 DNAJC1 MAF ART5 BFAR ABHD17A RBM23 USP54 EDEM2 RPRD1B PURB BTF3 DSN1 HMGN3 HTRA4 CPOX ERRFI1 MIIP NF2 H1-0 TMEM131 CS RAB1A SMAP1 MYCT1 GDA FKBP8 VPS25 SIRPA LCMT1 SLC19A3 ACAD11 KLHL8 EBI3 RSPRY1 EZHIP FAM78A ICOSLG ERLIN1 SCRIB CHI3L2 RPL4 KATNA1 KCNK17 IPPK KCNC4 ANKRD9 HNRNPLL IL33R ZBTB4 VAT1 WBP2 TAF13 RPL36AL ZNF821 ERP29 TAF7 CBX6 CAPZA2 MORC3 APH1B RPL30 EXOC3 SLC61A1 TPGS1 RAPGEF3 AACS AMPD3 AKNAD1 WDR43 VEGFC POLR2J TMEM176A EOLA1 SHISA4 ORMDL2 ABTB1 DDX31 TPST1 TCAF2 RPL26 ABT1 ITPR3 GLRX MCFD2 RYK ELMO3 ULK1 CARF CCDC88C ACOT7 CDO1 DDA1 GOSR1 POLR2F SYT17 IFIT1 H2BC12 SLC38A3 RDH10 TRAF3 MRPL15 PAQR7 TBC1D22A FCHO2 DXO SLC17A5 CNPY4 FYN MOGS B4GALT2 BBX C1orf50 GALE ANK3 LRRC32 ADAM9 RPS3 HMCES MUL1 ANKRD24 SIK2 CGA ASTE1 CYTL1 GBP1 CACNA1A KCNIP2 UFC1 CLN3 ASPHD2 NVL RNASEK PIK3CB DPM1 SMIM12 TP53I13 TRAK1 TSPYL2 AICDA FRS2 THOC6 MOXD1 COLQ HECTD3 HNRNPK SELL STOM RPL31 CCDC127 ZDHHC21 RPL41 RASL10A ABCA1 DCAF10 SCARB1 HARS2 RPL39 ARMC6 CYGB UBE2E1 STAT2 TMEM14B BICDL1 GNA14 KLHL3 GPAT3 PROM1 CETN2 TAB3 TIPE1 NEDD8 C11orf98 BCAT2 ZFP36L1 CGB5 SUMO2 DTX4 KLHL12 PPP1R2 PEG3 SLC2A1 P4HA2 EFNB1 PAPPA2 HPGDS ERGIC3 MTUS1 COX4I1 TLE6 HAAO TACC1 PC GDPD3 ETV5 GRK3 RHD DYNC1LI1 GGTA1 FURIN IGF2R UBALD2 ANKRD6 LGALS4 EHD3 EIF1B PSG3 PPIL4 METTL13 IPO11 TCEAL9 VAC14 KLF4 BANF1 ARPC2 NCSTN ARL4C ZNF133 ARL6IP6 HCAR2 BASP1 DPEP2NB NR6A1 TOB2 RABGAP1L CFAP263 ENPP1 VANGL2 ADGRF5 HPCAL1 CFAP410 SAMD12 WDR86 NUPR1 SLC9A9 DUSP4 F13A1 UBE2K PAWR HADHA BATF TMEM139 TLR3 OSTM1 TCIM KCTD4 RBM22 CTSA TRIML2 RPL35A PLIN2 FGF10 DPP7 ARVCF TLR7 CFAP58 CPED1 ARPC5 CBR3 CISH SH3BP4 PHETA1 HSBP1 TANK GRINA THSD7A TSG101 KATNIP IRF6 LIMK1 FAM120AOS GRB2 XRRA1 ODAPH CENATAC SPEG CALML3 LYRM1 CASP1 FKBP9 BMX NCOA4 RHOD NUP88 CHCHD1 H4C16 ENO1 LMBR1L FRMD4A BAZ2B FOXO3 XKR6 SNX33 CRTC3 IFIT2 BIN3 RNF40 HEY1 MXD1 SMIM29 INSL4 MCF2L ZNF500 RPS15A MAP4K3 ELMO1 TRAFD1 WDR75 LEPROTL1 SAP30BP HMCN1 POLE3 ZNF175 BCCIP DUSP23 DCUN1D3 RAB11A KYAT1 RCAN1 ARMC9 DOCK8 PIP5KL1 CXCR5 GATD1 MARCHF4 SLC6A6 SLC9A4 ARHGEF7 SPMIP1 SFI1 PLXDC2 ATP9B DNAJB6 CHKA GALNT3 PSME1 SACM1L C1GALT1C1 GCLM RAP2C TBC1D2 AK6 PTPN3 IRAK2 SMIM43 PRXL2A DARS2 RNASEH2C UBE2H ATXN2 USP28 PM20D2 TRIM25 TMEM259 DPH3 STAT5A EIF1 HDAC5 STEAP4 HDAC8 FHL2 PARD3 TSGA10 FTH1 TCEAL8 DERL2 URI1 NMNAT2 HOMER3 CRELD2 FSAF1 CYLD SHROOM3 PLCXD2 GALNT2 NAALADL2 SNX6 FPGS PTPRD H3C15 CSNK2A2 PLAAT4 SNU13 EXOSC5 KIF17 CDC50B RNF125 DDIT4L ARL2BP PIK3AP1 WDR82 DYNLL1 DDX41 CPLX1 LIG4 CCSAP COA1 ALS2CL PLOD2 PRRG1 HSD11B1 RPAP2 PODNL1 RPS14 KBTBD8 RNF115 SNX11 SEMA4A PLVAP ICAM1 RPL24 ADORA2A SLC35A1 NRN1 BCAS2 KRTCAP2 TMEM38B SF3B6 CAPN14 HBD PROCR OS9 SPX YOD1 PINX1 ELAC1 GABRA3 SAFB SERPING1 APOL4 PTPN12 FCHSD2 MAD2L2 MAML2 SELENBP1 ABCG2 ACVR2B RPL37A BTNL9 LTBP4 TTC1 MGRN1 TMEM128 CUBN RNPS1 KMT2E LMO2 SMAD7 TOR1B YTHDF2 CSNK1E SLC35F2 LYVE1 SWAP70 CXCL14 SMOC2 CLC GLIS3 RHOBTB3 CPA1 NTRK2 BRI3 CLMN DENND4A DSTN OVGP1 WDR33 HPS3 GSTA3 CCDC122 ZBTB20 PHAF1 MAML1 PPIL2 UBE2D2 ACER2 PPP1R3C NMT2 SERPINE1 HELQ CIMAP3 TVP23B PPP1R16B IL20RA SCAPER THAP12 DCP2 STON2 STYK1 TMEM59 PHF10 TMEM107 GPX3 PCTP CCND1 FLT1 ARSK PCOLCE FCER1G CD2BP2 GLRX3 TCEAL5 CELF1 SAT1 ACACB IL17RC GNA12 HLF RPL12 GPN3 HAUS7 MRPL28 TRIM62 BCL6 NEK6 RPS6 TUFM GSTM3 MSTO1 SPIRE2 NPR3 MS4A7 F2R ELP3 BHLHE40 UPK3BL1 SELENOK ZC3H11D ACOT4 SIGLEC14 ZSWIM5 IQGAP2 KRT14 ZNHIT1 SPEF2 SACK1H MYCBP CCR7 TMEM273 TSPAN14 RPL35 UNC119 ITPRIP SNAPC1 ZNF395 CALR ATP7A NFYB SLC25A30 RPL32 TCEAL4 DNAH11 SACK1B CD63 RASGRF2 SYT15 ZNF432 KIAA1328 SMOX CRYBG1 KCTD3 UGGT2 LANCL2 GLMP HSPA8 BIN2 HEG1 MX1 CD209 OXER1 CTSK ZFP3 LGALS3BP LRG1 PODXL EAF1 ARMC5 SLCO2B1 TIMP1 GALNT7 SNRPD2 SLC39A14 SPOUT1 MMP1 NFATC4 RAB25 ZC2HC1A FOSL2 CARD16 DNMT3A NIT2 HMOX1 SPDYE2 SMIM3 UGCG ARL16 CTBP1 KCNMB3 MORC2 ARL5A CLEC4M NFATC2IP SPRY4 LYPD6 NRBP1 PDZRN3 ZNF791 SPP1 DRC9 ALPP MRPS33 RHEB NOVA2 PHACTR2 FAM156B RAB33B CTHRC1 IRS1 SELENOP SMIM13 MT2A SSBP2 MTIF3 LMAN2L PCED1A OCRL LRRC58 COL8A2 PACS1 STK17B CXXC1 TBC1D26 BBLN PARD6B SURF2 CTBP2 PLCB3 B3GNT2 SMNDC1 VSIG10L HAS3 MAP1LC3C MINPP1 ZNF844 CKB PPP3R1 BSCL2 H2AZ1 CLMB PPIL3 EGFR GPATCH11 HIRIP3 RARRES2 RGS11 PDIA4 RXYLT1 IKBKB CEP72 MATN2 PAIP2 ELF4 DEGS1 C8orf58 RPS24 RAB3IL1 ALG5 SLC44A5 MYO9A ADAM33 RNF122 NEBL PSG7 SLC2A5 ZFYVE21 FAM156A H3-3A TERF2 JMJD8 CNNM4 SPATA9 CES2 KCTD5 PSG2 S100A7 HSPA2 MTSS2 CTDNEP1 ZNF37A EEPD1 CARD18 ZNF524 CUL2 ARID3A GRN VWA5A PLEKHM3 FBXW7 ACTR3C ATP6V1B2 ARB2A APLP2 CD28 CAMLG GRAMD1B BCL6B LRATD2 NFIL3 CLDN1 LDHA TNNI2 COQ6 PDZD7 TP53BP2 KLF11 MT1F FAP UQCR10 AHR CBX2 PARP15 CCDC28A EDF1 SLC2A12 RELB LYRM2 P3H2 AIF1 TNMD USP27X FBXL18 SV2B UBASH3B PKM CRNKL1 NTF4 GATAD1 TMEM102 PAFAH1B2 BICRAL P2RY14 CDYL2 MLX GNAI3 TMEM268 CAPZA1 NOB1 SYF2 ZMIZ1 SRSF3 FBXO9 LAMTOR5 HTRA1 METTL6 HEXIM1 UGP2 MESD NDUFAF2 SLC1A1 MKNK1 TMEM42 GREM2 MRPS18A CSNK1G1 CLPX SFMBT1 MYOF GRHL3 IL27RA NEK11 PFKP UBAP1 ALOXE3 DYRK2 LY6K MRPL14 LEP STK17A ME3 IRAG1 MSC MGST2 CIAO2A WNT2 RPS27 PCBD1 GTF2A2 GLE1 CIAO1 FABP4 SCAF1 ATMIN FAM20A PVR RSL24D1 THSD4 SEPTIN11 IGFBP7 KRT15 SLC22A23 RMDN3 GAN SLC25A43 SPICE1 IL4I1 PTCH1 GALNT11 PPFIA4 KCNE1 KCTD11 L3HYPDH PNKD PRKACB EPS15L1 MGAT5 VCAM1 UNKL CASR ZNF174 NCF4 ZFAND5 OXSR1 ERICH2 CTSB COX7A2L SRGAP2B DERL3 CXCL1 DLG3 TAF10 ITGA5 ADGRG6 IGSF8 TNFSF12 CKS2 ILF2 ZPR1 GAS2L1 NCLN RBM19 GOT1 C18orf32 ITPKB SRSF5 PLEKHA2 ANXA3 CPT2 RMND5A NME6 CXCR6 LTBP2 STOML2 ZBTB33 GALK1 CD300LG CCDC91 GRHL1 PAM TRAPPC12 AP3S1 LSM10 KIF2A SBSPON RNF44 DNM1 ZNF316 FOXK2 LIMD1 FTO SDC2 TPM3 SYS1 ZNF616 G3BP1 SIRAL2 RANBP3 SLC1A6 RARRES1 BTBD2 GNG2 RRAD LIFR GDI2 EIF1AD MORC4 OBSCN ILRUN L1CAM ZDHHC24 PDE5A CADPS2 PTGES3 ZNF414 PRDX1 GORASP2 PPARG STMN1 ARLN CFDP1 SLAMF1 ADGRL3 SCN4B SLC35D4 PIK3R2 TXNL4B SERPINI1 SUGP2 UMAD1 FANCA MED31 IL32 GRB14 EVI2A MAP3K10 TIE1 VWCE LAMA4 BRWD3 FBXO45 TRAF1 ELL TJP2 RNASE4 MRC1 MRPL54 CCNB1IP1 MUC15 CDC42EP1 FKBPL DTNB P2RY2 PDCD4 PECR CA10 PCMT1 EPHB6 PTBP3 SASH1 NBAS BCORL1 SDC4 IMPDH2 NDUFB4 TMEM258 CLCN6 BOLA1 POLR2H CEBPG PIGX SLC25A19 CITED2 CPXM2 ZFAND3 FGF22 CFD IDH2 PLPP5 ARHGAP4 PIP5K1C PABIR1 RIMS3 TET3 COL17A1 NRDE2 RPL36A POLR1D GABARAPL1 PLLP SDC3 VIPR2 IL1RAP ELF3 CSRP2 LIMS3 MCL1 MORF4L1 GAR1 TM2D2 YPEL4 TMEM70 SEC14L1 KDM3A ELOVL5 KPNA5 SUB1 PIGG HNRNPC CRAMP1 CST6 DGKG LGI4 COL4A5 APP ZNF319 PDIA5 EIF4E CYP4V2 USP31 GALNT12 PGBD2 FANCE MAX ANKRD13B CTAG2 SLC2A8 SSH3 SBF2 INPP5B NTN1 ARHGAP31 NECAP2 SEC11A MTX1 IL6R RPS21 CACYBP ELK1 BKGD PDZK1IP1 ZNF765 IGSF6 ARIH2 SPCS3 GBA1 PFKFB4 OLFML1 BICRA ADAM15 SH3BP5 DNAJA2 PCNX4 MED4 PKD1L2 SHISA9 KL CLDN19 GAST OSBPL2 SEMA4C FGF7 WHRN RALGAPA2 SERPINB1 ADAMTS3 CATSPER2 PPIB INHBA ESYT1 TOMM20 GPT2 RPL10 CNKSR3 LTB4R EPHA3 ACAD9 EPS8L1 PLCB1 SEMA4B ARID3B FAM168B MERTK SCOC SLC60A1 WIPF2 HMGB3 NFKB1 TCN2 TRIP10 ILK NKRF PROSER2 LAMC2 RPL37 NECTIN4 DLX4 ARRDC1 USP3 ARHGEF4 PRDM8 MAF1 PPIF TDRP CAP2 KCNK1 SELENOO KIT ACAD8 NCAPD2 SLCO4A1 H2AC18 LTBP1 DLST HDAC7 CITED4 SMARCA2 IGSF3 SFR1 INHA THEM5 H4C8 ICE1 IQCN PIGL DNAJC8 MAP3K8 NDUFA6 ENO3 ACP6 PLAC1 SLC25A35 FASTK MANSC1 DLX5 COX7B2 PRR13 PFKL RPL27 ACE2 PIGS EPN1 RPL23A HSD11B2 ARHGAP24 RASA4B IRS2 MAD2L1BP SIPA1L1 LSM3 TRMT9B GEMIN4 METTL14 RELT ANKFN1 DUSP1 SDCCAG8 RPL7 PLEKHF2 BSG G6PC3 PREX1 LAMA5 ALKBH5 ADAP2 XPA ITSN2 ADIRF LAS1L ATL2 SYNJ2BP MED13L SNRPC BLOC1S6 EID1 MMP15 TIGD6 CIB2 ING5 GPR34 DSP PDLIM7 GGA3 IRF2BP1 PIK3R1 FBXO6 MLLT6 SMARCB1 SULT1B1 GJA5 ANKDD1A TM2D1 C2CD2L ZNF677 MASP1 RPL23 NBPF14 PPP1R3G KARS1 LFNG BTBD3 TRAK2 MTA1 EIF4H SSR1 ADCK1 AK4 EDNRB UBQLN2 SNX18 ZNF555 ANAPC5 SLC28A1 NEURL1B CNPPD1 SLC22A11 MITD1 CCRL2 SDHC YAP1 NFE2L2 CARHSP1 RNF223 ASAP2 PSENEN MRPS11 LRRC37A3 RCAN3 BTG2 BBS4 STC1 ATXN1L KIAA1671 TIMD4 BUB1B IBTK REXO1 C16orf54 LACC1 GMDS UBE2Q2 GAB2 HACL2 SOWAHC C2orf72 SRPK1 TADA2A OR51B5 NT5E ICA1 PRDX6 SH3PXD2B RFK TAX1BP1 TOM1L1 ELL2 ERLIN2 RANBP17 CYB5R1 ATG4D TMC5 GPAT4 TMEM14C EMG1 ZCCHC2 CLDN14 ZNF317 CSAD RPL13A PCGF3 TMEM179B SCGN UBE2B FAM43A UNG RTN3 UQCRH MORF4L2 SNX3 IRF7 TCF7L2 ANKRD53 EVL ADAMTSL4 RPS11 SLC38A9 LHFPL2 STAT6 SESN3 BORCS5 YIPF3 MBTPS2 CDR2L SLC19A2 SLC2A3 NNAT CRKL RPS13 NRBF2 FSTL3 RSBN1 CGB7 ERO1A CXCR4 TMEM101 MBD1 HSPG2 VTN DENND2B CGB3 ARHGAP42 MTFP1 ACTA2 GOLGA1 RPS20 IGFBP5 CLDN16 VAV1 SLC4A7 SRPX2 AGA TESK2 CNTROB ANXA11 SH3PXD2A EGLN1 METTL9 TRIOBP SEC22B MICAL1 SLC6A2 ANGPTL2 LBH CMC2 GPR17 BEST4 RLF JHY USP6NL PPP1R1C WFDC1 PLA2G4A ZNF76 GPIHBP1 MBD2 C1orf53 RGS16 SLC18B1 GIMAP6 H2AC6 ATP6AP1 ARNT2 MRPS14 FKBP2 MMP23B ATG16L2 ZNF669 TIGD5 MFHAS1 NPFFR2 KCTD17 CGB1 KCNA7 CGB8 GSTZ1 ENG ACBD6 ZNF614 ATG9B CDK2 TBC1D8B TREM1 CBFB BPGM LIN7A AP2B1 FBXO44 LTC4S LIMS1 TM9SF2 DMAP1 MYL9 PDCD10 GPR146 STARD13 CPLANE1 GPR68 DHX57 TXNDC12 RPL27A PHC2 TMPRSS6 ACTR6 ACOT13 TSSK3 MYCN XAGE3 RPS3A ARHGEF35 ZNF195 ANXA4 F2RL2 IL2RG BAG3 KANSL1L DLX6 AHNAK OR51B4 DOCK1 ZNF827 SNRPG ELOA SLC10A3 NDUFA2 ST13 PIGN G3BP2 MTHFD1L CD151 MMD POSTN PTGDS PTRH2 CTSZ SH2B3 ASAH1 SIK3 GCH1 CYP26A1 MRPL51 LZIC BCAP31 RAB15 ZNF770 IRF3 U2AF2 MAN1C1 NARF SLC60A2 LRRC1 DUSP5 LCP1 ACKR1 SLC25A40 MAP2K1 GABRA4 SMPDL3A KRT19 APBA1 SGF29 PTTG1IP RNF19A APOBEC2 NDEL1 ZDHHC9 LAMB2 EGLN3 FOXJ2 SPTLC3 GBE1 NDRG1 PPP2R5A PMS2 KLHDC9 RALGPS1 ZSWIM4 CARMIL1 SELP BMP2 RASA4 GLDN RPL21 RPA3 KLC2 SLC37A2 ZNF837 CDKN1B H3C12 GABRG2 ABAT PLEKHA6 PID1 OAF PADI1 C1orf226 CYB5B TC2N PEA15 ZNF529 UBA5 CLIC4 DNAJC25 FZD1 CBY2 HEXB GABRB1 AEBP2 SMARCC1 CYBB ARSB DAD1 MAPKAPK2 IMMT SLC20A1 ACTL10 ACOX2 GTPBP2 B4GAT1 GATA1 NAT1 MKRN1 KLF3 SGPP2 E2F8 ABCG1 PDE4D ETS2 ZNF416 MRPL41 CLEC7A KLHL42 PLPP6 NDUFS5 ATP6V1D COMMD6 ZNRF1 SUPT7L CPEB2 TRIM45 GLYR1 RPL15 SRPK2 GATA3 LAMP1 LDAF1 RDH13 KIAA1217 TNKS2 DYNLT4 RPA1 SPDYE1 MCCC1 TM9SF3 HACD2 DEF6 ZFP90 ANP32B DGKA ABITRAM PIP4K2C RPL38 ZNF362 MOB3C COASY SYT1 MACROH2A1 PRDX5 SNX9 ARSG STK24 PMEL TMEM185A ENTPD1 DPEP2 LIMCH1 HS1BP3 FBXO34 SFN POFUT4 ZNF771 SLC16A4 SEC23A MICAL3 RIPPLY1 DACT1 EEF1B2 ATF3 GM2A NDFIP2 FKBP5 DEAF1 AXIN2 CSF2RB SYDE1 ABI3BP RIOK1 MFF CARD10 POMGNT1 DPY30 PRKAB2 HNRNPA1 ZNF350 ECM1 SERPINA3 EFNA1 GGCX PRSS12 MICU3 PLEKHA3 UBALD1 RPL29 ZNF462 RFX2 CCDC126 NPC2 PPFIBP1 TLCD5 ACTN1 JPH2 MRPS30 NIM1K GPR158 ANKRD37 EZR HIGD1B SPDYE2B PYROXD2 RPS27L MPDU1 METTL25B ANKRD10 RHOA FLNB CDKN2B RPS27A CROCC HAX1 FEM1C RNF170 COL7A1 UBE2Z RABGEF1 IP6K2 SH2D3A DIMT1 C3orf52 MED21 PTMA CD36 FNTB MMP14 IQGAP3 MOB3A IFT25 ZNF441 ZNF596 CORO2A CERS6 STRIP2 HNRNPA0 SPATA2 ORC4 TTC33 HMGN1 CABLES1 CD200R1 TMEM45A BMAL1 PPL GNB1 LIAS INSIG1 ATP6V0E1 PLAC8 GSTK1 LRFN3 FSIP2 LRRC8A PHYHIP FGFR1OP2 AKAP12 TEX264 SLC6A8 CEP41 WDR89 PREP OPTN KLRG2 MAN1B1 TNFRSF10D BCKDHB CEP170B MMRN2 TXK AKIP1 TDRD3 TOP3B IL12RB2 C1D SP5 MTMR6 F11R FBRSL1 TFB2M RPL22 PALLD NSMAF AP5B1 ERP44 RPS17 DDR2 ANKRD11 RNASE1 GNPTG PAPOLA DCAF5 SKIC8 SUN2 MXI1 H2AC17 EFHC1 TMEM176B FEM1A TMEM208 BCL7C LSM1 CTSH SARAF SH3RF1 RELL1 COX16 TMA7 FBXL3 KLRD1 ATP2A3 CCDC97 MAP1S NEDD9 TAF3 TMPO C6orf89 MAFF RSPO2 HK1 CYSLTR1 GRB10 COPZ1 ZNF830 ZFP62 GOLPH3L MBNL3 ALKBH4 SLC26A11 BRAF TLE1 AIF1L GRAMD1A SORBS3 S100A10 TGM1 EPB41L2 SUFU VN1R1 SLC45A4 WWP2 GUCY1A2 C4BPB PRPF40B TDP1 MPEG1 RFLNB ZNFX1 TSPAN7 NIPAL3 PYGL HDAC1 CD84 AMOTL2 SPIDR PKD2 NOD1 SIRT5 GPR32 NBPF3 NR2C1 IL36RN SPAG4 EPHB3 RTCA DROSHA ARHGAP30 SLC25A27 NHERF2 MELK SAP25 TNIP2 PLBD1 THOC1 TNFAIP8 SLC1A3 SLC23A3 FES PHKA2 CCND2 FAM20B HIKESHI ADD1 JPT1 ZNF605 FAM120A PROCA1 GCFC2 NAV2 SLC25A20 TVP23A ZNF331 SLIT3 RSRC1 RAP1GAP2 ZFYVE26 CPNE8 DEPDC5 ST8SIA4 SNTB1 SLC2A9 ARRDC3 GAPDH BLNK DNAJC19 TMEM132A NAA20 DIO2 JUP WRAP53 SH3TC2 MSRB3 TRIM24 IFNA1 ABCD3 SLC35A2 MXRA5 OCIAD1 ERCC1 ZBTB47 SPCS2 KCTD2 CETN3 ATP6V0A2 ANP32E LRIG3 UBL4A SRGAP2 ACO1 MEF2A AP5S1 TRIP4 DEDD2 CYP2J2 MLLT1 NUCB2 JTB TPT1 KMT5B CYP8B1 NRSN2 ABCA12 EIF3E AMMECR1L HSD3B2 TSEN54 NCMAP EIF4B SOD1 OST4 MAB21L3 LAMP5 FAM184A PJA1 RPS25 ARSI APOC1 ATP1A1 ALDH4A1 FRZB BCL10 MTNR1B IGBP1 DCTN6 LDLR GPR78 AVIL AFF3 THY1 MFAP1 KMT5A TRABD CAMK2N1 NHSL3 NEURL1 ACTL6A XKRX CNIH4 UBE2N ABHD15 CTSV KYAT3 CDK9 RASD1 PORCN RPL10A MVP PSMD12 PRKD3 ADRA2A STAT3 OPRK1 NCEH1 VMA22 MTIF2 CRACDL TMCO1 LYPLA2 NBPF10 NRCAM CTU1 FGF12 SFXN3 LYN PDE7B BZW1 ATP6V1C2 ARMH4 ADAM12 RAB3B ATP6V0D1 TMEM8B ABRACL LYSMD1 JADE1 RCOR1 CALHM4 BTD DNAJC30 GTPBP6 FXN ZMYND8 LATS2 ATP6V0A1 ZNF697 ARHGEF11 OAS2 TOMM7 CX3CR1 RPS6KA6 MED28 LRP3 MRPS28 TYROBP ALDH5A1 MAGOH L3MBTL3 RAB8B CES4A ZNF467 CHID1 C8orf33 CA4 FBN2 SCN1B CHMP4B DNAJB2 MRS2 WNT2B TPRG1L ERLN PDLIM2 CLDN9 ARL14EPL ITM2A KIFC3 CPT1B PDHA1 PNKP IPMK MGAT3 HERPUD1 CUX1 KBTBD7 APBB3 KIAA0513 ZNF860 SLC16A1 HDGF SARNP USP18 ACTR3B CLDND1 LMCD1 SIRT1 COG3 KIAA0753 ARHGEF16 NUTM2A CYTH3 PIP5K1B SLC27A4 APLN MPRIP SYNPO2L PLEKHH2 AHDC1 SMKR1 KRT17 GADD45G STK11IP RUVBL2 HILPDA RPS8 FBLIM1 TTI1 EIF3H NTMT1 RPLP1 RDH11 RRAGC PTPRU HK2 HSD17B1 UBB TIMP3 OLFML3 PDE9A KCNF1 SLC44A3 SPDYE3 TAF12 DGCR8 FEZ2 ATP2C1 CADM3 PCP4L1 SLC40A1 RPL5
